Paper: PMC9400701
Source: Rummagene, which extracts columns of genes from supplementary tables. Genes are given as human symbols even where the study used another organism, and not in the table's order.

Column: DataSheet1.CSV--Gene_name
Caption: Click here for additional data file
Genes (145): ACTN1 ACVR1B ADGRL2 ADH6 ADH7 ANKS1B ANP32D AP1S1 ARHGAP15 ARNT AS3MT ATP6V1E2 BCL2L14 BCL7A BICDL1 BIRC6 CDH12 CDH13 CELSR1 CFAP251 CHKA COL11A2 COL21A1 COL2A1 COPS5 CRIM1 CRIPT CSMD1 CYB561D1 CYP17A1 CYP2E1 DCC DISC1 DNAH5 DUOX2 EDNRA EGLN1 EGLN3 EP300 EPAS1 EPO EXOC8 FGF10 FSAF1 FSHR GABRB3 GALNT16 GNPAT GRID2 HBB HBD HBE1 HBG1 HBG2 HFE HLA-DQA1 HLA-DQB1 HLA-DRB1 HLA-DRB5 HMOX2 HNF4G IL17F IL6 IRAK4 ITSN1 LRRC3B LRRC4C MAD1L1 MCTP2 MPHOSPH10 MUC12 MUC17 MUC3A MYC NDUFS8 NEB NECTIN1 NEK7 NELL1 NOS2 NOTCH1 NRP2 OAS3 OLFM4 PARD3B PCDH15 PCDH7 PDE4B PDSS1 PEX13 PFKM PHACTR1 PIGF PIGG PIK3R1 PIP5K1B PKLR PMS2 PPARA PRIM2 PRKAA1 PRKAA2 PRKCE PSMD9 PTGIS RBX1 RHOB RHOQ RSU1 RUNX1 SANBR SATB1 SENP1 SERPINE1 SGK3 SLC6A13 SLC8A1 SLIT2 SMG6 SMURF2 SOCS5 SPP1 SPRTN ST3GAL3 STMN2 STPG4 TBC1D1 TCIRG1 TERT TGFBR3 TH TMEM247 TRIM56 TRIM67 TSC22D2 TSNAX TTC27 UBE2V1 UNC5C VDR VEGFB WWOX XIRP2 ZNF638 ZNF721
